Paper: PMC10874498
Gene lists read by software from the paper's tables and supplementary files (Rummagene). Names were converted to human gene symbols, whatever the organism studied; row order is not kept.

Column: v1.xml-TABLE_1-Unnamed_0; v1.xml-TABLE_2-Unnamed_0
Genes (84): PRMT6, VANGL2, PORCN, DKK3, WNT5B, LEF1, MAPK8, BOD1, CXADR, RUVBL1, MYC, SFRP4, DVL2, FBXW11, NFATC1, CCND1, CTNNBIP1, EP300, HSPA12A, WNT11, LRP6, DVL1, NAV2, FGF4, WNT9A, CALM1, MMP7, CCN4, CSNK1A1, FRZB, WNT7A, MTSS1, FZD4, WNT1, FZD9, CTBP1, WNT2, FZD2, DAAM1, FZD7, WNT6, SKP2, AXIN1, TCF7, CCND2, FOSL1, WNT3A, WNT4, LRP5, WNT8A, APC, WNT7B, SFRP1, GSK3B, SOX17, WNT2B, MT1A, FZD5, CTNNB1, PPARD, NLK, FRAT1, RHOA, WNT3, AXIN2, CHSY1, NKD1, CYP4V2, PITX2, DAB2, FZD1, FZD8, WNT5A, BTRC, DKK1, WIF1, MTFP1, WNT10A, JUN, FZD6, FZD3, TCF7L1, KREMEN1, PRICKLE1
